Paper: PMC13147640
Source: Rummagene, which extracts columns of genes from supplementary tables. Genes are given as human symbols even where the study used another organism, and not in the table's order.

Column: 40104_2026_1403_MOESM1_ESM.xlsx-Table_S8-Unnamed_8
Genes (1239): UBE3A, KDM4C, LRRC40, GMEB2, FAM117B, GALK2, GAREM2, SEMA6B, TMEM196, IQCB1, ADAM18, CARD10, ZAR1L, TEX264, FANCA, PLPP2, UXS1, IRAK3, INSIG2, BICDL1, RTN1, ATP10A, INHBB, MB21D2, PARK7, GIPC2, PCNP, SLC45A1, BMP1, CORIN, GVQW3, FRYL, DLGAP4, PLS1, MLANA, NAA35, SLC30A4, PSMA6, TTC14, WNT8A, GRID2, TTLL7, GOLGB1, TCF25, FAF1, SPAG6, CD14, STARD3NL, SIPA1L1, TMOD2, DUOXA1, SHISAL2B, CWH43, ITGB3, SGK3, CEP44, GNA14, ERMP1, SLC38A1, LEMD3, SDF4, CPA5, COPS5, SLC35A1, SRRM4, CES5A, MOV10L1, FGR, NSMAF, MYO5A, ADAMTS17, AUTS2, HEG1, PIGU, YTHDF1, CTC1, MXD1, TOX, RRAD, RXFP3, CDK19, TANK, GPCPD1, TMEM212, TMEM177, TCF7, CFAP36, PIGL, PRORP, UBXN6, CASZ1, EHD3, POLR3D, ITIH3, TCF3, GLDC, ZNF592, DRAXIN, UCN3, PLGRKT, LRBA, SLC30A6, ENTHD1, PAIP2, SVIL, ARMH3, PFDN1, GCN1, PTPN11, SELENOI, ARAP3, RALGAPA2, ATOSB, LCT, UBXN2B, PCYOX1, GPR157, KIF1C, CCDC60, SFMBT1, C2CD4B, CA6, LRRC58, IL10RB, GRAP2, WIF1, RIPOR1, PRUNE2, RAB3GAP1, SLAMF6, TMEM44, ALOX15B, ATP8B3, BICD2, RAI1, TIGAR, SP8, PLEKHA7, SLC12A7, DHRS7, NIN, CCDC93, SIL1, HAO2, TM2D3, DMRT1, GNS, APELA, PPP1R3A, ZNF34, HFM1, ZNF280D, PTPRN2, SLC25A2, CEP57L1, SPSB1, GATM, CDC25C, DPP9, SNX14, EIF3E, HOMER2, MAP2K2, NPRL3, TFDP2, ZBTB17, BLTP1, PHF3, BMP2, WNT11, DBX2, CAMTA1, BRD10, SLC4A10, PHYHIP, PHTF2, GABRB1, TSN, EPN2, GINS2, EYA1, EXOSC10, TNFSF4, EML2, SORBS3, PDLIM1, VXN, ATP1A4, ASXL2, OPA3, UBE4B, CDC14B, ESYT2, DMRT2, BOLL, OR4A16, CCDC191, TPD52L2, DIP2C, MARK4, HSD11B2, UHRF2, ATP13A5, LRRC43, NCK1, PEX14, IMPG2, LRRC7, SLC9A3, ZDHHC2, PLIN3, KBTBD3, PCBD2, ZNF839, SOX6, TEX51, CENPV, EPHB3, SLC38A6, ITSN1, TSPAN33, SLC15A2, ZNF19, GRIA4, AKAP10, VPS54, FNBP1L, OR2G6, OR4C15, GRIK3, TGIF2, FAM162A, LPCAT1, SIRT6, CFAP221, METRN, SLC35G2, LDLRAD4, HHIPL2, TMEM263, HERC1, CLCN6, XKR7, GALNT8, SIX6, HTR3C, KDM3B, ITGB8, KANK1, PRKCD, PENK, FAM76A, DIDO1, SRL, KLHL6, COL20A1, REEP2, CPA6, NT5DC2, APC2, GUCY2D, DPY30, TMEM163, ADGRB2, LIPG, B3GALT6, MAP3K19, BSG, HCN2, HKDC1, FOXO3, CEP41, RSBN1L, ZRANB3, PGD, TERT, DCUN1D4, NDUFB4, FGF5, DTNB, FAM184B, TMEM266, TNRC6B, CTNNBIP1, FAM110B, MPLKIP, FOXP2, CERCAM, NELL2, ARHGAP25, CCDC136, REV3L, CSF2RB, PEAK1, NEDD1, ADAMTS12, ENTREP2, CREBBP, IGSF8, RPA2, MEX3D, MINK1, CDK13, SCAPER, CCDC18, OR2T27, LYSMD2, PPP3CC, ATP10D, DNAJC18, GNAO1, TRPC1, DRD3, CCDC54, TECRL, OS9, GNB1, PIAS4, STEAP3, CLEC10A, OR4A15, ARL14, CTNNA1, CPNE7, VCPIP1, PRPF6, SMIM8, ATP7B, RNF180, SKI, PARL, NEK5, DVL1, SGCB, DNM3, DCP1A, MRAS, LIN28A, TINAGL1, SPATC1, TTLL10, ALPK3, DVL3, SCAMP4, NDEL1, FNDC10, CES3, SLC16A10, UBOX5, PPP2R5E, DUOX1, NDRG3, HSPB8, FBXO40, CA8, GNAQ, UHRF1, DACT1, GSK3B, RHOJ, RGS7BP, GJB7, IPPK, FSTL1, DIS3L2, PCBP1, NLN, VPS13C, MBIP, ALDH3A2, PTP4A2, GRAMD1C, ATP2A2, PSAT1, ANTXR2, INSM1, PGBD2, VAMP3, FAM177A1, OTOL1, DDO, NUDC, PFKFB4, TSPAN3, CENPS, SYT2, TRPC7, TASOR2, AP1G1, VDAC1, PKD2L2, KLF14, TNFRSF9, MSC, EXOC3L1, UIMC1, SLC47A1, RASSF2, MPST, ZNF438, TRIM59, SECISBP2L, SHLD1, CLSTN1, HDAC9, CES4A, MEIOSIN, DARS1, WDR70, REL, SPG7, ASB7, ADAD1, TAF1A, ANKHD1, MBD5, GRIP1, SLC5A10, GTPBP4, SHOX2, VPS13B, SPOCD1, BTBD8, SLC25A21, PTP4A1, FBXO6, CTH, SGPP2, TARDBP, CTNNA2, ISCA1, DYM, CUL4A, CACNA2D2, ALCAM, ARFRP1, SPATA18, KIAA2013, CGA, CBFA2T3, TRNP1, HACD1, SGPP1, ARMC2, LGR6, CRYBG2, ASB13, PCNX4, IPO9, CD302, COQ4, TUBB3, PCDH12, GDI2, EVI5, PTPRA, BAZ1A, OTX1, SLC35E2B, CATSPER3, DPEP2, PHF24, FBXW4, TGS1, TMEM236, RTN4IP1, DDX46, ASIP, PAIP1, GPR85, TANC1, HMGA2, KLF16, UBXN4, CCDC39, TRPA1, ICA1L, CIT, LEO1, PHLPP2, DCUN1D1, BIRC6, ATP13A3, PSMD2, LARP4B, TSLP, CPA1, PPP3R1, ANKRD24, SLAMF1, SCG3, IL17B, ONECUT3, NUP155, SLC6A19, GALNT14, PYGL, IFI44L, DONSON, DYNC2I1, DEF8, BBX, RPS6KA1, ZDHHC18, UNC13B, TEX9, SUFU, ANKRD11, LDB1, NKX2-8, TRIP13, CHIC2, GPR156, LARP1, GRHPR, KCP, MIA3, HCLS1, ETFA, PKN3, MADCAM1, RAB10, TMIGD2, NCF4, FSTL3, MINDY4, PEX2, RBL1, SPTAN1, NBEAL1, STAG1, ENO1, FSD2, STIMATE, CRYL1, CLASRP, PKP2, PSMD14, KIT, CCDC175, DHDDS, POLR1E, CCDC7, CALB2, AGTPBP1, GJD2, MRPL3, CFAP206, PCNX1, ZNF644, NIPBL, NTRK2, FNDC3B, NAA60, PPP1R42, ACSF3, PTPN12, SNX6, RALA, GCFC2, TSGA13, NR4A3, FBLIM1, ZMAT2, EPB41L5, ZNF641, NKX2-1, LRRC32, TRPV2, PRDM8, RAB27A, HBEGF, CKAP4, KDF1, KHDRBS2, FGF6, AFG2B, TKT, TJP1, RALY, GFOD2, SPEN, ZDHHC1, NRAS, LBR, HCK, CD274, AGTRAP, ATF7IP, ANAPC10, PLD2, TCP11L2, SCTR, CRYBG1, HSPA9, PELI1, GABRD, ITIH4, SPATA31F3, ALG10, COPB2, ZNF609, HTR1E, AVP, LYN, BEND3, CBFB, AXIN1, NDUFA12, TAFA1, FXR1, SORD, GREM1, TTC28, MEF2A, ZSCAN32, ACO2, SUCLG2, CERS3, BRCA2, DAPK2, ILDR1, LRRC66, RBP7, SLC4A9, RNF19B, SUGCT, CCSER1, VPS16, TMEM233, PSTPIP1, NBEA, PDS5B, PPP2R3C, NDN, CA10, PUS7, IFI44, QRSL1, ATP11B, DNAAF10, TTC19, ERRFI1, HYAL1, NRG2, HEMK1, NEK11, LAMP3, NOLC1, FRY, ARID2, R3HDM1, DPEP1, CTCF, PUS10, LMOD1, SYNCRIP, SLC60A2, SBNO2, PRKCZ, APLF, TCIM, RALB, CES2, SPIRE1, LLGL1, CYTH4, AKAP3, CFAP91, RUSC2, PPP1R16A, KIAA0513, SYT10, ANKRD16, LY75, THPO, CYSTM1, ATP1B2, CSDC2, ARHGEF15, ZC3H7B, TMEM116, LAP3, METTL13, EIF2AK4, UBE2T, ENAH, DCAF1, MORN1, SAV1, ABLIM3, IKZF2, IRF5, CBLB, ELFN2, RAD54L2, POLR3B, EHBP1, SETBP1, TRAPPC6A, ORC5, CCL28, ALOX15, KMT2E, MTCL2, PDSS2, SPOCK1, CCNT2, RASA3, ATCAY, TIPE1, CEP97, MSANTD4, GHRHR, MYBL1, NR0B2, MCCC1, NAA25, KLHL3, CD24, BPNT2, ZFHX3, NMNAT1, TMPRSS6, LRRTM4, NAE1, UCKL1, SLC45A2, SLC47A2, PLAAT1, ALKBH5, ARID1A, SLC22A16, CDKL3, HDGFL2, SLC16A7, SREK1IP1, TMEM17, RBM6, NLRC3, CHST4, OR2M3, SCFD2, RAPGEF6, HK1, MAP4, VIPR2, AHCYL2, ST8SIA6, CAV1, RANBP10, ESYT3, TRMT6, FGF23, ARFGEF1, NEDD4, EPHX4, CTBP1, DRC4, RSRC1, MYO15A, WDPCP, ZBTB5, ASCL1, ZNF512B, ATP6V1A, ADRA2A, ZNF16, KCNT2, MEMO1, BTBD2, CDC25A, MNS1, CAPZA2, SSR3, KLHL7, GNAL, NXPE3, GFI1, EMSY, ASGR2, SDR16C5, SLA2, TRAP1, EFNA2, AHCY, RPL6, ZNF148, RBPMS2, PDE6D, MLF1, ARID4A, PPP1R8, PTGER3, LEKR1, OR2M5, ACOD1, SH3BP5L, AGRP, MEIKIN, GSE1, PCDHB1, COPG2, MFN2, PROKR1, USP3, SLC6A3, GEMIN5, CHEK2, PTH2R, GPATCH3, MLLT10, PCDHA13, PBRM1, PPM1N, GLE1, ZBTB46, PLEC, NME5, NNT, RSPO2, LRRN1, UTS2, PIEZO1, SOBP, MCF2L2, RPS13, SLAMF7, ABCB5, DPH6, MCM6, TBC1D30, PLCL1, OTUD4, KCTD17, GSAP, CDH3, FMN1, TNFRSF4, OLIG1, ARHGAP39, PRTG, ANXA10, PIWIL2, ABCC5, NKD2, TGFBR3, DNAH14, MAPKAPK3, RAB11FIP2, TOM1L2, DMXL2, SHANK3, IL21, SRPK2, FGFR4, PPP1R12B, TLE4, KIF1B, EAPP, ONECUT1, HGD, SRM, ASPRV1, PARP14, GFM1, FOXB2, ADCYAP1R1, FSTL4, IFT38, SENP7, MERTK, MIPOL1, PRKACB, ZCCHC7, DISP3, FAM181B, SCG5, CSNK1G2, SLC9A1, CPLANE1, HADHB, ACMSD, CSTA, HMG20A, PARP10, RCN2, CFAP74, NKX2-4, PLEKHO2, PCCB, CPNE4, SAR1B, GK5, TCF12, KIAA0586, TSPAN2, ODF2, BMI1, XKR4, SPECC1, ANXA4, DLGAP2, MYOT, SIX1, FARSB, SRGN, PTPN4, ENTPD6, CIBAR2, DAB1, PRXL2C, MOGAT1, MFHAS1, SLC71A2, AKIRIN2, NEGR1, STAC3, SEC24A, NSD1, MTF2, GLI2, PALM, PPM1A, TMEM267, NLRC4, ADCY9, ERI1, RASSF3, SF3B6, PIK3CD, NPM2, PLEKHM2, TBC1D16, WDSUB1, ADARB2, MASP2, RBM20, XRN2, SOX17, ADAMTS6, B4GALNT1, DENND2C, CPE, GOLM1, SAMHD1, LHFPL3, PCDH18, ZMYND11, CHRD, ABTB3, OLIG2, GABRA2, INTS4, CREB3L3, EVA1C, MXRA8, PPP1R3B, FAM13B, NCOA6, STX12, SRD5A2, ACTC1, PIP4K2A, ST7, ZNF346, CAPN14, CSPP1, CSNK1G1, AHRR, AQP1, SIDT1, MROH8, GUCY2C, DDX18, DNAJB5, IMPA2, PDLIM2, EMC2, CWC27, SERINC2, MMRN1, RPN2, DNAJC5, ORC3, MYL4, CEP78, KPNA1, JAZF1, KIZ, CD84, LLPH, SCAF11, MYT1, NEK4, RPRM, MAGEL2, EIF4G1, RBP1, FAM204A, EEF1A2, VSX1, CLASP1, SHOC2, RELN, TRIP4, PTGFR, RANBP17, WDR36, EIF2B5, TMEM68, PCDHGA2, CDC7, SESN1, ZNF292, LZIC, USP44, ZEB1, OPRK1, AADACL4, KCNH5, MSRB3, DIPK1A, SH3RF3, ALOX12B, AKNAD1, ANKRD13C, BMF, VPS26A, ACSL3, PER3, MSL2, MAGI2, PALLD, CD55, ABHD12B, EDAR, HACE1, ZNF296, CFAP61, RIC8B, FBXL16, NR3C1, PIF1, UGP2, XRN1, CA7, CEP72, ALDH2, OXCT1, SMPDL3B, SELENOO, SGTB, CRY1, NECTIN3, NR2C1, FGD6, RANBP2, RIC1, ATXN7L1, NR1I2, TP53I3, TNFRSF8, HPSE2, PCSK6, ANKS1B, PSD2, KCNAB1, AHDC1, ETF1, MATR3, R3HDM2, RBP2, CD48, AMPD1, PLBD1, WDTC1, GPR176, SHMT1, MACC1, PLOD1, TLL1, MBD3, POU6F2, LINS1, LNX1, ADHFE1, TFCP2L1, RERE, CAMK4, CDC23, P2RY1, TACR2, ASGR1, CYP7A1, USP46, SLC28A1, PPM1L, TAS1R3, COQ10B, SMPD3, SMAD7, ZER1, NMRK2, ITIH1, IDO2, MCMDC2, RPAP2, CFAP54, RFX4, HECTD4, SLC12A4, GRM2, ADAM2, RNF112, KPNA4, CD96, ASTN2, MPPE1, STAB2, DNAJC1, PCDH9, ST6GAL2, COPS7B, SLC28A2, MET, MRPL19, AMD1, SHISA5, DNAH2, MAPK6, CFAP299, ATP1A2, VPS13D, MYL9, PTMA, KIF3C, EPB41L1, XTBD1, BAZ2B, ARID3A, GSX2, KCNQ2, ARHGAP26, GFRA3, PURA, COMMD5, PLK5, YAE1, CCDC40, LINGO1, ACSL6, DUS2, SCIMP, CXXC5, HDAC3, GMCL1, PDE8A, FBXO10, CIAO3, REG3G, PNPLA8, JADE2, PDGFRA, TLX3, EGR1, ZNF23, DLG4, RABEP1, ERC2, BCAR3, IQCF2, EPS15, MUCL1, VPS13A, MYCBP2, IFI6, DRG2, EFCAB3, STAT4, BRD8, DIAPH1, DHRS3, FBXO31, RP1, TNFSF12, ITCH, PAX5, CDKN2C, CEP85, UBE2D2, YEATS2, OR13F1, ZFHX4, ATP6V0D1, ORC4, DOCK3, TIPARP, AGRN, OSBPL9, NAV1, PPP2CA, SPAG16, YIPF4, MKRN3, PANX1, COMMD3, GABRG1, ZNF484, VCP, MIGA1, PAH, PITX3, MTOR, BTRC, SPAST, CNN2, AQR, PDCD1LG2, HCRTR1, CLPTM1L, KLC3, ZNF697, SLC12A8, SNRNP27, FSIP1, LYSMD4, PRELID3A, SAMD13, GDNF, ACVR2A, TRAF3IP2, REG3A, MNAT1, SMO, MAEA, COL16A1, TOMM5, PYGB
